Gene lists read by software from the paper's tables and supplementary files (Rummagene). Names were converted to human gene symbols, whatever the organism studied; row order is not kept.

Genes (89): B2M, DSP, MCM2, FOXC2, PFKL, COX5A, KRT14, HMOX1, NOL3, GPD2, FGF2, GSC, ACLY, SLC2A1, BMI1, PINX1, IGFBP7, FASLG, LDHA, IGFBP3, ACTB, MAPK14, PPP1R15A, DDB2, CASP9, GADD45G, TNKS, CCND3, CFLAR, ANGPT1, BCL2L11, WEE1, TERF1, ERCC5, G6PD, SNAI3, ETS2, IGFBP5, MAP2K1, TNKS2, OCLN, XIAP, CCL2, SERPINB2, BIRC3, ADM, PGF, ANGPT2, TEK, SKP2, MKI67, POLB, SOD1, DDIT3, CDH2, ACSL4, MAP2K3, TINF2, LIG4, ARNT, TBX2, CPT2, CCND2, TEP1, KDR, ATP5F1A, FLT1, CDC20, UQCRFS1, SERPINF1, HPRT1, SNAI1, CASP7, GAPDH, LPL, CA9, SOX10, APAF1, STMN1, CASP2, SNAI2, AURKA, TERF2IP, DKC1, ERCC3, RPLP0, VEGFC, EPO, E2F4
Column: pone.0136133.s003.xlsx-CT_Values_qPCR_Array-Gene_Symbol
Caption: demonstrates the feasibility of mRNA-based biomarker analysis using the spin column method (see also **S1 Table**)  RT-qPCR CT Values from Human Cancer Pathway Finder PCR Array performed on increasing amounts of plasma EV RNA.(XLSX)  Click here for additional data file

Paper: PMC4552735
